Source: Rummagene, which extracts columns of genes from supplementary tables. Genes are given as human symbols even where the study used another organism, and not in the table's order.

Genes (16): ADAM10, ALCAM, CADM1, CADM4, CDC50A, CDH2, CXADR, F11R, GPC4, ITGA6, JAM3, LMAN2, NECTIN2, OCLN, PTK7, PTPRF
Column: pnas.2415934121.sapp.pdf-3-Unnamed_0; pnas.2415934121.sapp.pdf-4-PTK7

Genes (6): GPC1, GPC2, GPC3, GPC4, GPC5, GPC6
Column: pnas.2415934121.sapp.pdf-5-Unnamed_0

Genes (8): ADAM10, ALCAM, ANO6, ATP1B1, BCAM, CADM1, CADM4, CD55
Column: pnas.2415934121.sapp.pdf-10-Unnamed_0

Genes (16): CD99L2, CDH2, CXADR, F11R, GPC1, GPC2, GPC3, GPC4, GPC5, GPC6, IGSF8, ITGA6, ITGB1, JAM3, KIRREL1, LMAN2
Column: pnas.2415934121.sapp.pdf-11-Unnamed_0

Genes (15): CDC50A, LSR, MCAM, MDFI, NCAM1, NCSTN, NECTIN2, NPTN, OCLN, PODXL, PTK7, PTPRF, PVR, RTN4R, SMPDL3B
Column: pnas.2415934121.sapp.pdf-12-Unnamed_0

Genes (749): ABCC1, ABCC4, ABCD3, ACACA, ACAT2, ACBD3, ACE, ACLY, ACTA1, ACTB, ACTN4, ACVR2A, ACVR2B, ADAM10, ADAM11, ADAM15, ADAM17, ADAM22, ADAM9, ADGRA3, ADGRL1, ADGRL2, ADGRL3, ADIPOR1, AHSG, AKAP8L, AKR1B1, ALB, ALCAM, ALDH18A1, ALDOA, ALDOC, ALPL, AMOT, ANO6, ANOS1, ANTXR1, ANTXR2, ANXA11, ANXA2, ANXA6, ANXA7, AOC1, APLP2, APP, ARF1, ARF4, ASIC1, ATP1A1, ATP1B1, ATP1B2, ATP1B3, ATP2A2, ATP2B1, ATP2B4, ATP5F1A, ATP5F1B, ATP6V0A1, ATRN, B2M, BASP1, BCAM, BCAP31, BLMH, BMPR1A, BMPR2, BSG, BTN2A1, BTN3A1, BTN3A2, BTN3A3, BUB3, C1QBP, C1orf159, C3orf52, CA12, CACHD1, CACNA2D1, CACNA2D2, CADM1, CADM4, CALR, CANX, CAP1, CCT2, CCT3, CCT4, CCT5, CCT6A, CCT7, CCT8, CD109, CD151, CD276, CD302, CD44, CD46, CD47, CD55, CD58, CD59, CD81, CD9, CD99L2, CDC42, CDC50A, CDH1, CDH2, CDH3, CDH4, CDH7, CDON, CELSR1, CELSR2, CEMIP2, CFL1, CHCHD3, CKB, CLDND1, CLIC1, CLMP, CLTC, CNIH4, CNNM2, CNNM3, CNNM4, CNP, CNTN1, CNTNAP2, COLEC12, CPD, CPM, CPNE3, CR2, CS, CSE1L, CSPG4, CSPG5, CTNNA1, CTNNB1, CTNND1, CTSD, CXADR, CXCR4, CYCS, DAG1, DCBLD1, DCBLD2, DCD, DDB1, DDOST, DDR1, DDT, DDX1, DDX17, DDX21, DDX3X, DDX46, DDX5, DHX15, DHX9, DLD, DNASE1L1, DSC2, DSC3, DSG1, DSG2, DSP, DSTN, DYNLL1, ECE1, EEF1A1, EEF1G, EEF2, EFNA5, EFNB1, EFNB2, EFNB3, EFTUD2, EGFR, EIF3A, EIF3CL, EIF3D, EIF3E, EIF3I, EIF3L, EIF4A1, EIF4A3, EIF4G1, EIF5A2, ELAVL1, EMB, EMD, ENO1, ENO2, ENPP1, EPB41L2, EPB41L3, EPCAM, EPHA2, EPHA3, EPHA4, EPHA5, EPHA6, EPHA7, EPHA8, EPHB1, EPHB2, EPHB3, EPHB4, EPRS1, ERBB2, ERBB4, ESAM, F11R, FAM168A, FAM171A1, FAM171A2, FAM234A, FAM234B, FASN, FAT1, FAU, FBLN1, FCGRT, FGFR2, FGFR3, FKBP4, FLRT2, FLRT3, FLT4, FUBP1, FUS, FZD2, FZD3, GALNT1, GANAB, GAPDH, GART, GAS1, GDI2, GFRA1, GGT1, GJA1, GLG1, GNAI3, GNB1, GNB2, GOLIM4, GOLM1, GOT2, GPC3, GPC4, GPC6, GPI, GPR50, GSTP1, GTF2I, H1-2, H1-4, H2AJ, H2AX, H2AZ2, H2BC3, H3-4, H4C16, HACD3, HADHA, HAT1, HBA2, HEG1, HLA-A, HLA-B, HLA-C, HLA-F, HNRNPA0, HNRNPA1, HNRNPA2B1, HNRNPA3, HNRNPC, HNRNPD, HNRNPDL, HNRNPF, HNRNPH1, HNRNPH2, HNRNPH3, HNRNPK, HNRNPL, HNRNPM, HNRNPR, HNRNPU, HNRNPUL1, HRNR, HSD17B10, HSP90AA1, HSP90AB1, HSP90B1, HSPA1B, HSPA4, HSPA4L, HSPA5, HSPA6, HSPA8, HSPA9, HSPD1, HSPE1, IARS1, ICOSLG, IFNAR1, IFNGR1, IGF1R, IGF2BP1, IGF2R, IGSF1, IGSF3, IGSF8, IL10RB, IL13RA1, IL1RAP, IL6ST, ILF2, ILF3, IMPDH2, INSR, IRS4, ITGA1, ITGA2, ITGA3, ITGA4, ITGA5, ITGA6, ITGA7, ITGA8, ITGAV, ITGB1, ITGB5, JAM2, JAM3, JKAMP, JUP, KDELR2, KHSRP, KIAA1549, KIRREL1, KLRG2, KPNA2, KPNB1, LDHA, LDHB, LDLR, LHFPL2, LINGO1, LMAN2, LMLN, LNPEP, LRFN1, LRFN3, LRP6, LRP8, LRPPRC, LRRC4B, LRRC59, LRRC8A, LRRC8D, LRRTM4, LSAMP, LSR, LUC7L2, LUC7L3, LYN, M6PR, MACROH2A1, MARCKS, MARVELD3, MATR3, MCAM, MCCC1, MCM3, MCM4, MCM5, MDH1, MDH2, MELTF, MERTK, MET, MFAP3, MICA, MICB, MME, MMP15, MOXD1, MPZL1, MPZL2, MTHFD1, MYADM, MYH9, MYO1B, MYORG, NAA15, NAT10, NCAM1, NCR3LG1, NCSTN, NECTIN1, NECTIN2, NECTIN3, NEO1, NGFR, NKAP, NME1, NME2, NONO, NOP56, NOTCH1, NOTCH2, NOTCH3, NPEPPS, NPM1, NPTN, NRCAM, NRP1, NRP2, NRXN3, NSUN2, NTN1, NUCLEOLIN, OCLN, P4HB, PA2G4, PABPC1, PACC1, PAICS, PARK7, PARP1, PC, PCBP1, PCBP2, PCCA, PCDH10, PCDH17, PCDH19, PCDH7, PCDH9, PCDHB2, PCDHGA11, PCDHGB6, PCDHGC3, PCNA, PDIA3, PDIA4, PDIA6, PEBP1, PFN1, PFN2, PGAM1, PGD, PGK1, PHB1, PHB2, PHGDH, PIEZO1, PKM, PKP2, PLAUR, PLG, PLS3, PLXDC2, PLXNA1, PLXNA2, PLXNB2, PLXND1, PODXL, PPA1, PPIA, PPIF, PPP1CB, PPP2R1A, PRDX1, PRDX2, PRDX3, PRDX4, PRDX6, PRKCA, PRKDC, PRMT1, PRNP, PROCR, PRPF19, PRPF8, PRSS1, PRSS2, PRSS3, PSEN1, PSMA3, PSMA6, PSMC3, PSMD1, PSMD11, PSME3, PTBP1, PTGFRN, PTK7, PTPRA, PTPRD, PTPRF, PTPRG, PTPRJ, PTPRK, PTPRS, PTPRU, PVR, RAB1B, RAB7A, RAC3, RACK1, RAN, RANBP2, RANGAP1, RAP1B, RARS1, RBBP6, RBBP7, RBM39, RBMX, RCC2, RFC3, RHOA, RHOC, ROBO1, ROBO2, ROR1, ROR2, RPL10, RPL10A, RPL11, RPL12, RPL13, RPL13A, RPL14, RPL15, RPL17-C18orf32, RPL18, RPL18A, RPL19, RPL22, RPL23, RPL23A, RPL24, RPL27, RPL27A, RPL28, RPL3, RPL30, RPL31, RPL34, RPL35, RPL35A, RPL36, RPL36A-HNRNPH2, RPL36AL, RPL4, RPL5, RPL6, RPL7, RPL7A, RPL8, RPLP0, RPN1, RPN2, RPS11, RPS12, RPS13, RPS14, RPS15A, RPS16, RPS18, RPS19, RPS2, RPS20, RPS23, RPS24, RPS25, RPS26, RPS27, RPS27A, RPS3, RPS3A, RPS4X, RPS5, RPS6, RPS7, RPS8, RPS9, RPSA, RSL1D1, RTN4R, RTN4RL2, RTRAF, RUVBL1, RUVBL2, SAP18, SCAMP2, SCAMP3, SCAMP4, SCARB1, SCARF2, SDC2, SDHA, SDK1, SDK2, SEC61A1, SEMA4B, SEMA4C, SEMA4D, SEMA6A, SEMA7A, SERBP1, SF1, SF3B3, SFPQ, SFXN1, SGCE, SHISA2, SIRPB1, SLC12A2, SLC12A7, SLC16A1, SLC16A10, SLC19A1, SLC19A2, SLC19A3, SLC1A3, SLC1A5, SLC20A1, SLC20A2, SLC22A5, SLC23A2, SLC25A3, SLC25A5, SLC25A6, SLC26A2, SLC26A6, SLC29A1, SLC2A1, SLC2A14, SLC30A1, SLC31A1, SLC38A1, SLC38A2, SLC39A10, SLC39A14, SLC39A6, SLC3A2, SLC44A1, SLC44A2, SLC4A2, SLC4A7, SLC5A6, SLC7A2, SLC7A5, SLC7A6, SLIT2, SLITRK3, SLITRK5, SMARCA5, SMPDL3B, SNRNP200, SNRNP70, SNRPD2, SNU13, SORT1, SPINT1, SPINT2, SPTAN1, SPTBN1, SQSTM1, SRRM1, SRRM2, SRSF1, SRSF11, SRSF3, SRSF6, SRSF7, SSBP1, ST13, STIP1, STXBP3, SURF4, SUSD5, SYNCRIP, SYNGR2, SYPL1, TARS1, TCP1, TENM3, TFRC, TGFBR1, TKT, TM2D1, TMEM132A, TNFRSF10B, TNFRSF10D, TOMM20, TOMM70, TOP2B, TPBG, TPI1, TRIM28, TSPAN14, TSPAN15, TSPAN31, TSPAN33, TSPAN6, TUBA1A, TUBA4A, TUBA8, TUBB, TUBB2B, TUBB4B, TUFM, TXN, U2AF1, U2AF2, UBA1, UBE2M, UCHL1, ULBP2, ULBP3, UNC5B, UNC5C, VCP, VDAC1, VDAC2, VDAC3, VIM, WDR6, WNT5A, XPO5, XPR1, XRCC5, XRCC6, YES1, YWHAB, YWHAE, YWHAH, YWHAQ, YWHAZ, ZCCHC17, ZDHHC5
Column: pnas.2415934121.sd01.xlsx-PIEZO1_interactome_HEK_stable-HEK293F_mPIEZO1-BBS_CAP_stable_cell_line

Genes (746): ABCC1, ABCC4, ABCD3, ACACA, ACAT2, ACBD3, ACE, ACLY, ACTA1, ACTB, ACTN4, ACVR2A, ACVR2B, ADAM10, ADAM11, ADAM15, ADAM17, ADAM22, ADAM9, ADGRA3, ADGRL1, ADGRL2, ADGRL3, ADIPOR1, AHSG, AKAP8L, AKR1B1, ALB, ALCAM, ALDH18A1, ALDOA, ALDOC, ALPL, AMOT, ANO6, ANOS1, ANTXR1, ANTXR2, ANXA11, ANXA2, ANXA6, ANXA7, AOC1, APLP2, APP, ARF1, ARF4, ASIC1, ATP1A1, ATP1B1, ATP1B2, ATP1B3, ATP2A2, ATP2B1, ATP2B4, ATP5F1A, ATP5F1B, ATP6V0A1, ATRN, B2M, BASP1, BCAM, BCAP31, BLMH, BMPR1A, BMPR2, BSG, BTN2A1, BTN3A1, BTN3A2, BTN3A3, BUB3, C1QBP, C3orf52, CA12, CACHD1, CACNA2D1, CACNA2D2, CADM1, CADM4, CALR, CANX, CAP1, CCT2, CCT3, CCT4, CCT5, CCT6A, CCT7, CCT8, CD109, CD151, CD276, CD302, CD44, CD46, CD47, CD55, CD58, CD59, CD81, CD9, CD99L2, CDC42, CDC50A, CDH1, CDH2, CDH3, CDH4, CDH7, CDON, CELSR1, CELSR2, CEMIP2, CFL1, CHCHD3, CKB, CLDND1, CLIC1, CLMP, CLTC, CNIH4, CNNM2, CNNM3, CNNM4, CNP, CNTN1, CNTNAP2, COLEC12, CPD, CPM, CPNE3, CR2, CS, CSE1L, CSPG4, CSPG5, CTNNA1, CTNNB1, CTNND1, CTSD, CXADR, CXCR4, CYCS, DAG1, DCBLD1, DCBLD2, DCD, DDB1, DDOST, DDR1, DDT, DDX1, DDX17, DDX21, DDX3X, DDX46, DDX5, DHX15, DHX9, DLD, DNASE1L1, DSC2, DSC3, DSG1, DSG2, DSP, DSTN, DYNLL1, ECE1, EEF1A1, EEF1G, EEF2, EFNA5, EFNB1, EFNB2, EFNB3, EFTUD2, EGFR, EIF3A, EIF3CL, EIF3D, EIF3E, EIF3I, EIF3L, EIF4A1, EIF4A3, EIF4G1, EIF5A2, ELAVL1, EMB, EMD, ENO1, ENO2, ENPP1, EPB41L2, EPB41L3, EPCAM, EPHA2, EPHA3, EPHA4, EPHA5, EPHA6, EPHA7, EPHA8, EPHB1, EPHB2, EPHB3, EPHB4, EPRS1, ERBB2, ERBB4, ESAM, F11R, FAM168A, FAM171A1, FAM171A2, FAM234A, FAM234B, FASN, FAT1, FAU, FBLN1, FCGRT, FGFR2, FGFR3, FKBP4, FLRT2, FLRT3, FLT4, FUBP1, FUS, FZD2, FZD3, GALNT1, GANAB, GAPDH, GART, GAS1, GDI2, GFRA1, GGT1, GJA1, GLG1, GNAI3, GNB1, GNB2, GOLIM4, GOLM1, GOT2, GPC3, GPC4, GPC6, GPI, GPR50, GSTP1, GTF2I, H1-2, H1-4, H2AJ, H2AX, H2AZ2, H2BC3, H3-4, H4C4, HACD3, HADHA, HAT1, HBA1, HEG1, HLA-A, HLA-B, HLA-C, HLA-F, HNRNPA0, HNRNPA1, HNRNPA2B1, HNRNPA3, HNRNPC, HNRNPD, HNRNPDL, HNRNPF, HNRNPH1, HNRNPH2, HNRNPH3, HNRNPK, HNRNPL, HNRNPM, HNRNPR, HNRNPU, HNRNPUL1, HRNR, HSD17B10, HSP90AA1, HSP90AB1, HSP90B1, HSPA1B, HSPA4, HSPA4L, HSPA5, HSPA6, HSPA8, HSPA9, HSPD1, HSPE1, IARS1, ICOSLG, IFNAR1, IFNGR1, IGF1R, IGF2BP1, IGF2R, IGSF1, IGSF3, IGSF8, IL10RB, IL13RA1, IL1RAP, IL6ST, ILF2, ILF3, IMPDH2, INSR, IRS4, ITGA1, ITGA2, ITGA3, ITGA4, ITGA5, ITGA6, ITGA7, ITGA8, ITGAV, ITGB1, ITGB5, JAM2, JAM3, JKAMP, JUP, KDELR2, KHSRP, KIAA1549, KIRREL1, KLRG2, KPNA2, KPNB1, LDHA, LDHB, LDLR, LHFPL2, LINGO1, LMAN2, LMLN, LNPEP, LRFN1, LRFN3, LRP6, LRP8, LRPPRC, LRRC4B, LRRC59, LRRC8A, LRRC8D, LRRTM4, LSAMP, LSR, LUC7L2, LUC7L3, LYN, M6PR, MACROH2A1, MARCKS, MARVELD3, MATR3, MCAM, MCCC1, MCM3, MCM4, MCM5, MDH1, MDH2, MELTF, MERTK, MET, MFAP3, MICA, MICB, MME, MMP15, MOXD1, MPZL1, MPZL2, MTHFD1, MYADM, MYH9, MYO1B, MYORG, NAA15, NAT10, NCAM1, NCR3LG1, NCSTN, NECTIN1, NECTIN2, NECTIN3, NEO1, NGFR, NKAP, NME1, NME2, NONO, NOP56, NOTCH1, NOTCH2, NOTCH3, NPEPPS, NPM1, NPTN, NRCAM, NRP1, NRP2, NRXN3, NSUN2, NTN1, NUCLEOLIN, OCLN, P4HB, PA2G4, PABPC1, PACC1, PAICS, PARK7, PARP1, PC, PCBP1, PCBP2, PCCA, PCDH10, PCDH17, PCDH19, PCDH7, PCDH9, PCDHB2, PCDHGA11, PCDHGB6, PCDHGC3, PCNA, PDIA3, PDIA4, PDIA6, PEBP1, PFN1, PFN2, PGAM1, PGD, PGK1, PHB1, PHB2, PHGDH, PIEZO1, PKM, PKP2, PLAUR, PLG, PLS3, PLXDC2, PLXNA1, PLXNA2, PLXNB2, PLXND1, PODXL, PPA1, PPIA, PPIF, PPP1CB, PPP2R1A, PRDX1, PRDX2, PRDX3, PRDX4, PRDX6, PRKCA, PRKDC, PRMT1, PRNP, PROCR, PRPF19, PRPF8, PRSS1, PRSS2, PRSS3, PSEN1, PSMA3, PSMA6, PSMC3, PSMD1, PSMD11, PSME3, PTBP1, PTGFRN, PTK7, PTPRA, PTPRD, PTPRF, PTPRG, PTPRJ, PTPRK, PTPRS, PTPRU, PVR, RAB1B, RAB7A, RAC3, RACK1, RAN, RANBP2, RANGAP1, RAP1B, RARS1, RBBP6, RBBP7, RBM39, RBMX, RCC2, RFC3, RHOA, RHOC, ROBO1, ROBO2, ROR1, ROR2, RPL10, RPL10A, RPL11, RPL12, RPL13, RPL13A, RPL14, RPL15, RPL18, RPL18A, RPL19, RPL22, RPL23, RPL23A, RPL24, RPL27, RPL27A, RPL28, RPL3, RPL30, RPL31, RPL34, RPL35, RPL35A, RPL36, RPL36A-HNRNPH2, RPL36AL, RPL4, RPL5, RPL6, RPL7, RPL7A, RPL8, RPLP0, RPN1, RPN2, RPS11, RPS12, RPS13, RPS14, RPS15A, RPS16, RPS18, RPS19, RPS2, RPS20, RPS23, RPS24, RPS25, RPS26, RPS27, RPS27A, RPS3, RPS3A, RPS4X, RPS5, RPS6, RPS7, RPS8, RPS9, RPSA, RSL1D1, RTN4R, RTN4RL2, RUVBL1, RUVBL2, SAP18, SCAMP2, SCAMP3, SCAMP4, SCARB1, SCARF2, SDC2, SDHA, SDK1, SDK2, SEC61A1, SEMA4B, SEMA4C, SEMA4D, SEMA6A, SEMA7A, SERBP1, SF1, SF3B3, SFPQ, SFXN1, SGCE, SHISA2, SIRPB1, SLC12A2, SLC12A7, SLC16A1, SLC16A10, SLC19A1, SLC19A2, SLC19A3, SLC1A3, SLC1A5, SLC20A1, SLC20A2, SLC22A5, SLC23A2, SLC25A3, SLC25A5, SLC25A6, SLC26A2, SLC26A6, SLC29A1, SLC2A1, SLC2A14, SLC30A1, SLC31A1, SLC38A1, SLC38A2, SLC39A10, SLC39A14, SLC39A6, SLC3A2, SLC44A1, SLC44A2, SLC4A2, SLC4A7, SLC5A6, SLC7A2, SLC7A5, SLC7A6, SLIT2, SLITRK3, SLITRK5, SMARCA5, SMPDL3B, SNRNP200, SNRNP70, SNRPD2, SNU13, SORT1, SPINT1, SPINT2, SPTAN1, SPTBN1, SQSTM1, SRRM1, SRRM2, SRSF1, SRSF11, SRSF3, SRSF6, SRSF7, SSBP1, ST13, STIP1, STXBP3, SURF4, SUSD5, SYNCRIP, SYNGR2, SYPL1, TARS1, TCP1, TENM3, TFRC, TGFBR1, TKT, TM2D1, TMEM132A, TNFRSF10B, TNFRSF10D, TOMM20, TOMM70, TOP2B, TPBG, TPI1, TRIM28, TSPAN14, TSPAN15, TSPAN31, TSPAN33, TSPAN6, TUBA1A, TUBA4A, TUBA8, TUBB, TUBB2B, TUBB4B, TUFM, TXN, U2AF1, U2AF2, UBA1, UBE2M, UCHL1, ULBP2, ULBP3, UNC5B, UNC5C, VCP, VDAC1, VDAC2, VDAC3, VIM, WDR6, WNT5A, XPO5, XPR1, XRCC5, XRCC6, YES1, YWHAB, YWHAE, YWHAH, YWHAQ, YWHAZ, ZCCHC17, ZDHHC5
Column: pnas.2415934121.sd01.xlsx-PIEZO1_interactome_HEK_stable-Unnamed_18

Genes (181): ABCC1, ADAM10, ADAM17, ADAM9, ADGRL2, ADGRL3, ADIPOR1, AKAP8L, ALCAM, ANO6, ANTXR1, ANTXR2, ATP1B1, ATP1B3, ATP2B1, ATP2B4, ATP6V0A1, BCAM, BCAP31, BSG, BTN2A1, CA12, CACNA2D1, CADM1, CADM4, CD109, CD276, CD46, CD47, CD55, CD58, CD59, CD81, CD9, CD99L2, CDC42, CDC50A, CDH2, CELSR2, CEMIP2, CLDND1, CNNM3, CNNM4, CNTN1, CNTNAP2, CPM, CPNE3, CTNND1, CXADR, DAG1, DSC2, DSC3, DSG2, ECE1, EFNB1, EFNB3, EGFR, EMB, ENPP1, EPHA2, EPHA3, EPHA4, EPHA5, EPHA7, EPHB2, EPHB4, ERBB2, F11R, FAM171A2, FLRT3, GAS1, GNAI3, GNB2, GOLIM4, GPC4, GPI, HBA2, HLA-A, HLA-B, HLA-C, HSPE1, IFNAR1, IGF1R, IGF2R, IGSF3, IGSF8, IL1RAP, INSR, ITGA1, ITGA2, ITGA4, ITGA5, ITGA6, ITGAV, ITGB1, JAM3, KIRREL1, KLRG2, LMAN2, LNPEP, LRRC4B, LRRC59, LRRC8A, LSR, MCAM, MET, MFAP3, MMP15, MOXD1, MPZL1, MYADM, NCAM1, NCR3LG1, NCSTN, NECTIN1, NECTIN2, NECTIN3, NEO1, NOTCH2, NPTN, NRCAM, NRP1, OCLN, PCDH7, PCDH9, PDIA4, PIEZO1, PLXNA1, PLXNB2, PODXL, PRNP, PROCR, PRSS1, PTGFRN, PTK7, PTPRA, PTPRF, PTPRG, PTPRK, PTPRS, PTPRU, PVR, RAB7A, RHOA, ROBO1, RTN4R, RTN4RL2, SCAMP4, SCARB1, SDK2, SEMA4D, SLC16A1, SLC19A1, SLC30A1, SLC31A1, SLC38A2, SLC39A10, SLC39A14, SLC39A6, SLC44A1, SLC44A2, SLC4A7, SLC5A6, SLC7A5, SLIT2, SLITRK5, SMPDL3B, SSBP1, SUSD5, TARS1, TENM3, TFRC, TKT, TPBG, TPI1, TSPAN6, ULBP2, ULBP3, UNC5B, UNC5C, ZDHHC5
Column: pnas.2415934121.sd01.xlsx-Final_185_proteins-HEK293F_mPIEZO1-BBS_CAP_stable_cell_line

Genes (181): ABCC1, ADAM10, ADAM17, ADAM9, ADGRL2, ADGRL3, ADIPOR1, AKAP8L, ALCAM, ANO6, ANTXR1, ANTXR2, ATP1B1, ATP1B3, ATP2B1, ATP2B4, ATP6V0A1, BCAM, BCAP31, BSG, BTN2A1, CA12, CACNA2D1, CADM1, CADM4, CD109, CD276, CD46, CD47, CD55, CD58, CD59, CD81, CD9, CD99L2, CDC42, CDC50A, CDH2, CELSR2, CEMIP2, CLDND1, CNNM3, CNNM4, CNTN1, CNTNAP2, CPM, CPNE3, CTNND1, CXADR, DAG1, DSC2, DSC3, DSG2, ECE1, EFNB1, EFNB3, EGFR, EMB, ENPP1, EPHA2, EPHA3, EPHA4, EPHA5, EPHA7, EPHB2, EPHB4, ERBB2, F11R, FAM171A2, FLRT3, GAS1, GNAI3, GNB2, GOLIM4, GPC4, GPI, HBA1, HLA-A, HLA-B, HLA-C, HSPE1, IFNAR1, IGF1R, IGF2R, IGSF3, IGSF8, IL1RAP, INSR, ITGA1, ITGA2, ITGA4, ITGA5, ITGA6, ITGAV, ITGB1, JAM3, KIRREL1, KLRG2, LMAN2, LNPEP, LRRC4B, LRRC59, LRRC8A, LSR, MCAM, MET, MFAP3, MMP15, MOXD1, MPZL1, MYADM, NCAM1, NCR3LG1, NCSTN, NECTIN1, NECTIN2, NECTIN3, NEO1, NOTCH2, NPTN, NRCAM, NRP1, OCLN, PCDH7, PCDH9, PDIA4, PIEZO1, PLXNA1, PLXNB2, PODXL, PRNP, PROCR, PRSS1, PTGFRN, PTK7, PTPRA, PTPRF, PTPRG, PTPRK, PTPRS, PTPRU, PVR, RAB7A, RHOA, ROBO1, RTN4R, RTN4RL2, SCAMP4, SCARB1, SDK2, SEMA4D, SLC16A1, SLC19A1, SLC30A1, SLC31A1, SLC38A2, SLC39A10, SLC39A14, SLC39A6, SLC44A1, SLC44A2, SLC4A7, SLC5A6, SLC7A5, SLIT2, SLITRK5, SMPDL3B, SSBP1, SUSD5, TARS1, TENM3, TFRC, TKT, TPBG, TPI1, TSPAN6, ULBP2, ULBP3, UNC5B, UNC5C, ZDHHC5
Column: pnas.2415934121.sd01.xlsx-Final_185_proteins-Unnamed_18

Paper: PMC11474052
